Paper: PMC9241446 (part 48 of 50)
Source: Rummagene, which extracts columns of genes from supplementary tables. Genes are given as human symbols even where the study used another organism, and not in the table's order.

Column: DataSheet_1.xlsx-Supplementary_file_1-Unnamed_726
Caption: R-packages limma (28) and clusterProfiler (29) respectively. The gene set libraries for GSEA ( **Supplementary File 1**)  Gene set library for GSEA  Click here for additional data file
Genes (9): TAF3, PHB1, MEOX2, NR1H3, PTH, SMAD5, MAP3K12, CHMP1A, ALDH1A2

Column: DataSheet_1.xlsx-Supplementary_file_1-Unnamed_727
Caption: R-packages limma (28) and clusterProfiler (29) respectively. The gene set libraries for GSEA ( **Supplementary File 1**)  Gene set library for GSEA  Click here for additional data file
Genes (9): FAIM2, MAP3K13, SMAD4, NR1H2, TSLIG3B, EIF5B, PHF21A, TAF2, MEOX1

Column: DataSheet_1.xlsx-Supplementary_file_1-Unnamed_728
Caption: R-packages limma (28) and clusterProfiler (29) respectively. The gene set libraries for GSEA ( **Supplementary File 1**)  Gene set library for GSEA  Click here for additional data file
Genes (10): CTNNB1, BRSK1, GTF2H1, LDB2, KDM4A, KRAS, PHF21B, PPRC1, WNT3A, MYO18A

Column: DataSheet_1.xlsx-Supplementary_file_1-Unnamed_729
Caption: R-packages limma (28) and clusterProfiler (29) respectively. The gene set libraries for GSEA ( **Supplementary File 1**)  Gene set library for GSEA  Click here for additional data file
Genes (10): PLA2G1B, SCAP, POU2F1, BRSK2, LCMT1, MVD, RIMS2, SMAD1, FERD3L, NR1H4

Column: DataSheet_1.xlsx-Supplementary_file_1-Unnamed_730
Caption: R-packages limma (28) and clusterProfiler (29) respectively. The gene set libraries for GSEA ( **Supplementary File 1**)  Gene set library for GSEA  Click here for additional data file
Genes (10): RSF1, CUL9, TFE3, EPHX2, MAP4K4, SALL1, RRP1B, KDM4C, RERG, LDB1

Column: DataSheet_1.xlsx-Supplementary_file_1-Unnamed_731
Caption: R-packages limma (28) and clusterProfiler (29) respectively. The gene set libraries for GSEA ( **Supplementary File 1**)  Gene set library for GSEA  Click here for additional data file
Genes (10): DBF4B, NKAP, FADD, NFIA, ESR1, CBX5, MAP4K5, RAB3A, FGF8, DDX20

Column: DataSheet_1.xlsx-Supplementary_file_1-Unnamed_732
Caption: R-packages limma (28) and clusterProfiler (29) respectively. The gene set libraries for GSEA ( **Supplementary File 1**)  Gene set library for GSEA  Click here for additional data file
Genes (11): SLC8A1, CUL7, RYBP, SALL2, THBS1, VENTX, CUX2, TGFB1, CBX4, ESR2, NR3C1

Column: DataSheet_1.xlsx-Supplementary_file_1-Unnamed_733
Caption: R-packages limma (28) and clusterProfiler (29) respectively. The gene set libraries for GSEA ( **Supplementary File 1**)  Gene set library for GSEA  Click here for additional data file
Genes (11): SLC8A2, HGS, SALL3, NEUROD1, GDF11, CUL5, NFIB, LYL1, INS, CUX1, CBX3

Column: DataSheet_1.xlsx-Supplementary_file_1-Unnamed_734
Caption: R-packages limma (28) and clusterProfiler (29) respectively. The gene set libraries for GSEA ( **Supplementary File 1**)  Gene set library for GSEA  Click here for additional data file
Genes (10): ZIC3, RYK, SALL4, CUL3, PKD2, MDFIC, TGFB1, GABPA, NFIC, AXIN1

Column: DataSheet_1.xlsx-Supplementary_file_1-Unnamed_735
Caption: R-packages limma (28) and clusterProfiler (29) respectively. The gene set libraries for GSEA ( **Supplementary File 1**)  Gene set library for GSEA  Click here for additional data file
Genes (10): AHRR, RFXAP, RIMS1, TGFB3, CUL2, VHL, ARNT2, RBM5, MLIP, POU2F3

Column: DataSheet_1.xlsx-Supplementary_file_1-Unnamed_736
Caption: R-packages limma (28) and clusterProfiler (29) respectively. The gene set libraries for GSEA ( **Supplementary File 1**)  Gene set library for GSEA  Click here for additional data file
Genes (11): CDX2, CRYM, PARP1, TGFB2, SLC8A3, CUL1, RPS4X, HCLS1, ZNF528, FGFR4, UTF1

Column: DataSheet_1.xlsx-Supplementary_file_1-Unnamed_737
Caption: R-packages limma (28) and clusterProfiler (29) respectively. The gene set libraries for GSEA ( **Supplementary File 1**)  Gene set library for GSEA  Click here for additional data file
Genes (10): DNM2, UBE2V1, USP21, ZNF527, NKX2-8, CDC14B, DMRT1, UFL1, GDF15, WNT5A

Column: DataSheet_1.xlsx-Supplementary_file_1-Unnamed_738
Caption: R-packages limma (28) and clusterProfiler (29) respectively. The gene set libraries for GSEA ( **Supplementary File 1**)  Gene set library for GSEA  Click here for additional data file
Genes (10): POU4F1, SIX3, MED4, USP22, KRABD4, SAFB, ENG, ZNF525, PROX1, WNT5A

Column: DataSheet_1.xlsx-Supplementary_file_1-Unnamed_739
Caption: R-packages limma (28) and clusterProfiler (29) respectively. The gene set libraries for GSEA ( **Supplementary File 1**)  Gene set library for GSEA  Click here for additional data file
Genes (10): BTBD1, ABL1, PROX2, DAP, DTNBP1, PLCB1, GDF10, PCGF5, POU4F2, SIX4

Column: DataSheet_1.xlsx-Supplementary_file_1-Unnamed_740
Caption: R-packages limma (28) and clusterProfiler (29) respectively. The gene set libraries for GSEA ( **Supplementary File 1**)  Gene set library for GSEA  Click here for additional data file
Genes (10): THRAP3, AXIN1, RPL23, F2RL1, TBL1XR1, AXL, C1QTNF1, ABL2, SETD3, RPS6KA2

Column: DataSheet_1.xlsx-Supplementary_file_1-Unnamed_741
Caption: R-packages limma (28) and clusterProfiler (29) respectively. The gene set libraries for GSEA ( **Supplementary File 1**)  Gene set library for GSEA  Click here for additional data file
Genes (10): TNK1, SOX14, NUPR2, TP53I3, ZNF765, TERF2IP, CDKN1C, SPEG, NEUROG1, TGFBR1

Column: DataSheet_1.xlsx-Supplementary_file_1-Unnamed_742
Caption: R-packages limma (28) and clusterProfiler (29) respectively. The gene set libraries for GSEA ( **Supplementary File 1**)  Gene set library for GSEA  Click here for additional data file
Genes (10): PI3, NEUROG3, TGFB1I1, SSX2, MPHOSPH8, KDM5A, SOX15, VHL, FAS, DNM2

Column: DataSheet_1.xlsx-Supplementary_file_1-Unnamed_743
Caption: R-packages limma (28) and clusterProfiler (29) respectively. The gene set libraries for GSEA ( **Supplementary File 1**)  Gene set library for GSEA  Click here for additional data file
Genes (10): SOX12, WNT16, STEAP3, PTH, RARG, KDM1A, ABL1, GPX1, KDM5B, PTK2B

Column: DataSheet_1.xlsx-Supplementary_file_1-Unnamed_744
Caption: R-packages limma (28) and clusterProfiler (29) respectively. The gene set libraries for GSEA ( **Supplementary File 1**)  Gene set library for GSEA  Click here for additional data file
Genes (9): THRAP3, ZNF761, KDM5C, ARID4A, NOL3, IGFBP7, CTNNB1, SOX10, PHF1

Column: DataSheet_1.xlsx-Supplementary_file_1-Unnamed_745
Caption: R-packages limma (28) and clusterProfiler (29) respectively. The gene set libraries for GSEA ( **Supplementary File 1**)  Gene set library for GSEA  Click here for additional data file
Genes (9): NRK, NOP2, ADIRF, ZNF8, TCF21, DKK1, IFNG, AVPR2, MEN1

Column: DataSheet_1.xlsx-Supplementary_file_1-Unnamed_746
Caption: R-packages limma (28) and clusterProfiler (29) respectively. The gene set libraries for GSEA ( **Supplementary File 1**)  Gene set library for GSEA  Click here for additional data file
Genes (9): SOX11, ARHGAP35, RBMS3, IFNB1, DNMT3B, CBY1, CIB1, HOXD13, FN3K

Column: DataSheet_1.xlsx-Supplementary_file_1-Unnamed_747
Caption: R-packages limma (28) and clusterProfiler (29) respectively. The gene set libraries for GSEA ( **Supplementary File 1**)  Gene set library for GSEA  Click here for additional data file
Genes (8): TCF20, PTPN18, KDM5A, CGB3, SMARCE1, MED6, BASP1, HRAS

Column: DataSheet_1.xlsx-Supplementary_file_1-Unnamed_748
Caption: R-packages limma (28) and clusterProfiler (29) respectively. The gene set libraries for GSEA ( **Supplementary File 1**)  Gene set library for GSEA  Click here for additional data file
Genes (9): GLI2, EDF1, COMP, CDC42BPG, MED7, DMAP1, CKS1B, TGFB1, NR2C2

Column: DataSheet_1.xlsx-Supplementary_file_1-Unnamed_749
Caption: R-packages limma (28) and clusterProfiler (29) respectively. The gene set libraries for GSEA ( **Supplementary File 1**)  Gene set library for GSEA  Click here for additional data file
Genes (9): PDPN, PHF8, CFC1, USP47, REXO4, LMO2, ELAVL1, MEPE, DBP

Column: DataSheet_1.xlsx-Supplementary_file_1-Unnamed_750
Caption: R-packages limma (28) and clusterProfiler (29) respectively. The gene set libraries for GSEA ( **Supplementary File 1**)  Gene set library for GSEA  Click here for additional data file
Genes (8): MED8, ING2, LMO1, SMAD3, APOA2, WNT11, USP47, GON4L

Column: DataSheet_1.xlsx-Supplementary_file_1-Unnamed_751
Caption: R-packages limma (28) and clusterProfiler (29) respectively. The gene set libraries for GSEA ( **Supplementary File 1**)  Gene set library for GSEA  Click here for additional data file
Genes (9): GLI1, BPTF, ERBB4, PCSK6, HNRNPK, MLIP, STIL, ZFP64, AMBN

Column: DataSheet_1.xlsx-Supplementary_file_1-Unnamed_752
Caption: R-packages limma (28) and clusterProfiler (29) respectively. The gene set libraries for GSEA ( **Supplementary File 1**)  Gene set library for GSEA  Click here for additional data file
Genes (9): HGF, SMAD2, ZNF286A, ZSCAN21, WIPI1, TGFB3, CDK6, NRIP1, GLI3

Column: DataSheet_1.xlsx-Supplementary_file_1-Unnamed_753
Caption: R-packages limma (28) and clusterProfiler (29) respectively. The gene set libraries for GSEA ( **Supplementary File 1**)  Gene set library for GSEA  Click here for additional data file
Genes (8): SMAD4, ERBB2, TGFB2, TEF, SMAD6, WIPI2, ING5, ESRP2

Column: DataSheet_1.xlsx-Supplementary_file_1-Unnamed_754
Caption: R-packages limma (28) and clusterProfiler (29) respectively. The gene set libraries for GSEA ( **Supplementary File 1**)  Gene set library for GSEA  Click here for additional data file
Genes (8): PTPN12, CDK4, ARHGAP10, CDX4, NONO, OTX2, CDK12, TCF7L2

Column: DataSheet_1.xlsx-Supplementary_file_1-Unnamed_755
Caption: R-packages limma (28) and clusterProfiler (29) respectively. The gene set libraries for GSEA ( **Supplementary File 1**)  Gene set library for GSEA  Click here for additional data file
Genes (9): MACROH2A1, ESRP1, APOA5, ARID5A, WNT5A, GTF2IRD1, TCF7L1, DDAH2, SPIN1

Column: DataSheet_1.xlsx-Supplementary_file_1-Unnamed_756
Caption: R-packages limma (28) and clusterProfiler (29) respectively. The gene set libraries for GSEA ( **Supplementary File 1**)  Gene set library for GSEA  Click here for additional data file
Genes (9): CDX1, DDIT3, GDNF, PTPN13, ZNF567, CDK13, ARID5B, PIP, ARID1A

Column: DataSheet_1.xlsx-Supplementary_file_1-Unnamed_757
Caption: R-packages limma (28) and clusterProfiler (29) respectively. The gene set libraries for GSEA ( **Supplementary File 1**)  Gene set library for GSEA  Click here for additional data file
Genes (9): BRD7, CDK3, RPS6KB1, FGFR1, ATP1B4, PTPN14, PFDN5, ESR1, CPEB3

Column: DataSheet_1.xlsx-Supplementary_file_1-Unnamed_758
Caption: R-packages limma (28) and clusterProfiler (29) respectively. The gene set libraries for GSEA ( **Supplementary File 1**)  Gene set library for GSEA  Click here for additional data file
Genes (9): DDIT3, ZNF157, CLOCK, SMAD7, POU4F1, ZNF564, CDC42BPB, FGFR4, SLC26A9

Column: DataSheet_1.xlsx-Supplementary_file_1-Unnamed_759
Caption: R-packages limma (28) and clusterProfiler (29) respectively. The gene set libraries for GSEA ( **Supplementary File 1**)  Gene set library for GSEA  Click here for additional data file
Genes (9): KDM3A, ESR2, NKX6-3, GRHL2, CDC42BPA, FGFR3, RNF2, CDK2, SPRY2

Column: DataSheet_1.xlsx-Supplementary_file_1-Unnamed_760
Caption: R-packages limma (28) and clusterProfiler (29) respectively. The gene set libraries for GSEA ( **Supplementary File 1**)  Gene set library for GSEA  Click here for additional data file
Genes (9): CLOCK, ZNF516, KDM3B, RB1, NR4A3, SUPT16H, GRHL3, FGFR2, CUL4B

Column: DataSheet_1.xlsx-Supplementary_file_1-Unnamed_761
Caption: R-packages limma (28) and clusterProfiler (29) respectively. The gene set libraries for GSEA ( **Supplementary File 1**)  Gene set library for GSEA  Click here for additional data file
Genes (9): THRA, ZPR1, NR4A2, CDK1, ASCL4, CDK9, MITF, FCMR, POU4F2

Column: DataSheet_1.xlsx-Supplementary_file_1-Unnamed_762
Caption: R-packages limma (28) and clusterProfiler (29) respectively. The gene set libraries for GSEA ( **Supplementary File 1**)  Gene set library for GSEA  Click here for additional data file
Genes (7): KDM3A, PPP5C, EHF, UBC, PERM1, POU4F3, BTBD8

Column: DataSheet_1.xlsx-Supplementary_file_1-Unnamed_763
Caption: R-packages limma (28) and clusterProfiler (29) respectively. The gene set libraries for GSEA ( **Supplementary File 1**)  Gene set library for GSEA  Click here for additional data file
Genes (9): USP16, YBX1, ILF2, ZNF514, GRHL1, CUL4A, UBB, ZNF395, DLG1

Column: DataSheet_1.xlsx-Supplementary_file_1-Unnamed_764
Caption: R-packages limma (28) and clusterProfiler (29) respectively. The gene set libraries for GSEA ( **Supplementary File 1**)  Gene set library for GSEA  Click here for additional data file
Genes (8): VSTM2A, MDFIC, HIPK2, SIX1, POLDIP3, ASCL5, TBL1XR1, FAM162A

Column: DataSheet_1.xlsx-Supplementary_file_1-Unnamed_765
Caption: R-packages limma (28) and clusterProfiler (29) respectively. The gene set libraries for GSEA ( **Supplementary File 1**)  Gene set library for GSEA  Click here for additional data file
Genes (9): AGT, ZNF510, SIX1, MAML3, FGFR2, UBD, CDK8, MYCN, MYRFL

Column: DataSheet_1.xlsx-Supplementary_file_1-Unnamed_766
Caption: R-packages limma (28) and clusterProfiler (29) respectively. The gene set libraries for GSEA ( **Supplementary File 1**)  Gene set library for GSEA  Click here for additional data file
Genes (9): KDM1A, CREBZF, ILF3, HOXB1, PMAIP1, ZC3H3, CDK7, THBS1, CIART

Column: DataSheet_1.xlsx-Supplementary_file_1-Unnamed_767
Caption: R-packages limma (28) and clusterProfiler (29) respectively. The gene set libraries for GSEA ( **Supplementary File 1**)  Gene set library for GSEA  Click here for additional data file
Genes (9): CDK6, HINFP, ZFP82, MAML2, UBC, MYRFL, ATF6B, RPS6KA5, HSPA9

Column: DataSheet_1.xlsx-Supplementary_file_1-Unnamed_768
Caption: R-packages limma (28) and clusterProfiler (29) respectively. The gene set libraries for GSEA ( **Supplementary File 1**)  Gene set library for GSEA  Click here for additional data file
Genes (9): RPS6KA4, COPS5, UBB, RPS4X, RPL10, CDK5, UBR5, NRL, STPG1

Column: DataSheet_1.xlsx-Supplementary_file_1-Unnamed_769
Caption: R-packages limma (28) and clusterProfiler (29) respectively. The gene set libraries for GSEA ( **Supplementary File 1**)  Gene set library for GSEA  Click here for additional data file
Genes (8): MAPK9, CHMP1A, PTPN22, SERPINE1, CBX4, RPS6KA1, ALB, HOXA10

Column: DataSheet_1.xlsx-Supplementary_file_1-Unnamed_770
Caption: R-packages limma (28) and clusterProfiler (29) respectively. The gene set libraries for GSEA ( **Supplementary File 1**)  Gene set library for GSEA  Click here for additional data file
Genes (9): KDM4A, NLRP3, MAML1, CPE, YEATS4, HSPA5, RREB1, RPS6KA3, RBM3

Column: DataSheet_1.xlsx-Supplementary_file_1-Unnamed_771
Caption: R-packages limma (28) and clusterProfiler (29) respectively. The gene set libraries for GSEA ( **Supplementary File 1**)  Gene set library for GSEA  Click here for additional data file
Genes (9): APOA1, SIX3, ZNF503, RHBDD1, HNRNPU, KAT6B, RPRD1B, MAPK8, CBX8

Column: DataSheet_1.xlsx-Supplementary_file_1-Unnamed_772
Caption: R-packages limma (28) and clusterProfiler (29) respectively. The gene set libraries for GSEA ( **Supplementary File 1**)  Gene set library for GSEA  Click here for additional data file
Genes (9): SAP30L, SMAD3, DRD1, CDK4, SIX4, POU2F1, RPS3A, RAX, KAT6A

Column: DataSheet_1.xlsx-Supplementary_file_1-Unnamed_773
Caption: R-packages limma (28) and clusterProfiler (29) respectively. The gene set libraries for GSEA ( **Supplementary File 1**)  Gene set library for GSEA  Click here for additional data file
Genes (9): CDK3, SMAD2, DCAF6, CBX7, AMH, ZNF318, BFAR, MAPK3, SIX4

Column: DataSheet_1.xlsx-Supplementary_file_1-Unnamed_774
Caption: R-packages limma (28) and clusterProfiler (29) respectively. The gene set libraries for GSEA ( **Supplementary File 1**)  Gene set library for GSEA  Click here for additional data file
Genes (9): SMAD5, CBX6, PHIP, RBAK-RBAKDN, ASCL2, DNM2, MAPK1, CDK2, ZNF501

Column: DataSheet_1.xlsx-Supplementary_file_1-Unnamed_775
Caption: R-packages limma (28) and clusterProfiler (29) respectively. The gene set libraries for GSEA ( **Supplementary File 1**)  Gene set library for GSEA  Click here for additional data file
Genes (7): CBX5, PF4, RBFOX2, CDK1, SMAD4, METTL16, BACH1

Column: DataSheet_1.xlsx-Supplementary_file_1-Unnamed_776
Caption: R-packages limma (28) and clusterProfiler (29) respectively. The gene set libraries for GSEA ( **Supplementary File 1**)  Gene set library for GSEA  Click here for additional data file
Genes (8): CBX4, METAP1, GABPB1, ZNF500, RNF187, NFKBIA, WNT3A, ZNF285

Column: DataSheet_1.xlsx-Supplementary_file_1-Unnamed_777
Caption: R-packages limma (28) and clusterProfiler (29) respectively. The gene set libraries for GSEA ( **Supplementary File 1**)  Gene set library for GSEA  Click here for additional data file
Genes (8): SKOR1, ASCL3, SMAD1, SMURF2, ZNF284, METAP2, RASA1, EPO

Column: DataSheet_1.xlsx-Supplementary_file_1-Unnamed_778
Caption: R-packages limma (28) and clusterProfiler (29) respectively. The gene set libraries for GSEA ( **Supplementary File 1**)  Gene set library for GSEA  Click here for additional data file
Genes (7): HGF, ANKRD30A, PTPN21, JMY, NFIX, CBX3, ZNF283

Column: DataSheet_1.xlsx-Supplementary_file_1-Unnamed_779
Caption: R-packages limma (28) and clusterProfiler (29) respectively. The gene set libraries for GSEA ( **Supplementary File 1**)  Gene set library for GSEA  Click here for additional data file
Genes (8): HSPA8, CSF3, ZNF282, CKAP2, SKOR2, PTPN22, RNF4, AKT1S1

Column: DataSheet_1.xlsx-Supplementary_file_1-Unnamed_780
Caption: R-packages limma (28) and clusterProfiler (29) respectively. The gene set libraries for GSEA ( **Supplementary File 1**)  Gene set library for GSEA  Click here for additional data file
Genes (8): ASCC1, PANO1, CBX2, NIBAN2, ZNF281, ASCL1, ESR1, DUSP16

Column: DataSheet_1.xlsx-Supplementary_file_1-Unnamed_781
Caption: R-packages limma (28) and clusterProfiler (29) respectively. The gene set libraries for GSEA ( **Supplementary File 1**)  Gene set library for GSEA  Click here for additional data file
Genes (8): MEIS2, AVEN, GATAD2A, SMAD7, MTM1, ASCC2, PARK7, DCAF1

Column: DataSheet_1.xlsx-Supplementary_file_1-Unnamed_782
Caption: R-packages limma (28) and clusterProfiler (29) respectively. The gene set libraries for GSEA ( **Supplementary File 1**)  Gene set library for GSEA  Click here for additional data file
Genes (8): AHR, KLF1, CCN1, DAP, HSPB1, SMAD9, DEK, CREB3L4

Column: DataSheet_1.xlsx-Supplementary_file_1-Unnamed_783
Caption: R-packages limma (28) and clusterProfiler (29) respectively. The gene set libraries for GSEA ( **Supplementary File 1**)  Gene set library for GSEA  Click here for additional data file
Genes (8): PRPF6, TNF, MYB, KNG1, IFNG, ZFP92, RFX3, STK3

Column: DataSheet_1.xlsx-Supplementary_file_1-Unnamed_784
Caption: R-packages limma (28) and clusterProfiler (29) respectively. The gene set libraries for GSEA ( **Supplementary File 1**)  Gene set library for GSEA  Click here for additional data file
Genes (8): ZMIZ1, DUSP12, HMGN5, PAXBP1, NR4A3, NGF, STK4, RFX4

Column: DataSheet_1.xlsx-Supplementary_file_1-Unnamed_785
Caption: R-packages limma (28) and clusterProfiler (29) respectively. The gene set libraries for GSEA ( **Supplementary File 1**)  Gene set library for GSEA  Click here for additional data file
Genes (8): MTOR, ZMIZ2, WNT11, DDRGK1, PPP6C, RFX1, KDM5C, NR4A2

Column: DataSheet_1.xlsx-Supplementary_file_1-Unnamed_786
Caption: R-packages limma (28) and clusterProfiler (29) respectively. The gene set libraries for GSEA ( **Supplementary File 1**)  Gene set library for GSEA  Click here for additional data file
Genes (8): KLF4, RFX2, MXI1, SCIN, NSD1, MAVS, TRPS1, KBTBD13

Column: DataSheet_1.xlsx-Supplementary_file_1-Unnamed_787
Caption: R-packages limma (28) and clusterProfiler (29) respectively. The gene set libraries for GSEA ( **Supplementary File 1**)  Gene set library for GSEA  Click here for additional data file
Genes (7): ANKAR, RNF20, CBY1, GDNF, CASP9, EID1, CREB3L3

Column: DataSheet_1.xlsx-Supplementary_file_1-Unnamed_788
Caption: R-packages limma (28) and clusterProfiler (29) respectively. The gene set libraries for GSEA ( **Supplementary File 1**)  Gene set library for GSEA  Click here for additional data file
Genes (8): EID2, TLX2, DUSP10, ERBB4, MYC, MOSPD1, P2RX7, CDH1

Column: DataSheet_1.xlsx-Supplementary_file_1-Unnamed_789
Caption: R-packages limma (28) and clusterProfiler (29) respectively. The gene set libraries for GSEA ( **Supplementary File 1**)  Gene set library for GSEA  Click here for additional data file
Genes (8): CAPRIN2, NOS1AP, NKX2-1, DUSP11, CASP6, CHP2, COL1A1, IRF2BPL

Column: DataSheet_1.xlsx-Supplementary_file_1-Unnamed_790
Caption: R-packages limma (28) and clusterProfiler (29) respectively. The gene set libraries for GSEA ( **Supplementary File 1**)  Gene set library for GSEA  Click here for additional data file
Genes (8): INSM1, WNT11, ZNF747, RFX7, MCF2L, SMARCAD1, CDH13, HOXA1

Column: DataSheet_1.xlsx-Supplementary_file_1-Unnamed_791
Caption: R-packages limma (28) and clusterProfiler (29) respectively. The gene set libraries for GSEA ( **Supplementary File 1**)  Gene set library for GSEA  Click here for additional data file
Genes (8): ERBB2, FNIP2, HOXA7, MYF5, RFX8, HDAC5, ZNF304, NRIP1

Column: DataSheet_1.xlsx-Supplementary_file_1-Unnamed_792
Caption: R-packages limma (28) and clusterProfiler (29) respectively. The gene set libraries for GSEA ( **Supplementary File 1**)  Gene set library for GSEA  Click here for additional data file
Genes (8): PSMC5, FGFR2, H1-5, ERBB3, NKX6-1, PRKG2, EIF4A3, NKX2-5

Column: DataSheet_1.xlsx-Supplementary_file_1-Unnamed_793
Caption: R-packages limma (28) and clusterProfiler (29) respectively. The gene set libraries for GSEA ( **Supplementary File 1**)  Gene set library for GSEA  Click here for additional data file
Genes (8): SDR16C5, ZNF148, CRP, RFX5, HMGN1, CASP2, CHUK, MYF6

Column: DataSheet_1.xlsx-Supplementary_file_1-Unnamed_794
Caption: R-packages limma (28) and clusterProfiler (29) respectively. The gene set libraries for GSEA ( **Supplementary File 1**)  Gene set library for GSEA  Click here for additional data file
Genes (8): FBXL18, TCFL5, HOXA5, RFX6, CEBPB, ADK, ZNF300, CASP3

Column: DataSheet_1.xlsx-Supplementary_file_1-Unnamed_795
Caption: R-packages limma (28) and clusterProfiler (29) respectively. The gene set libraries for GSEA ( **Supplementary File 1**)  Gene set library for GSEA  Click here for additional data file
Genes (8): ZNF189, ESRRB, CASP1, LEF1, FBXL19, NR4A1, HDAC6, RNF111

Column: DataSheet_1.xlsx-Supplementary_file_1-Unnamed_796
Caption: R-packages limma (28) and clusterProfiler (29) respectively. The gene set libraries for GSEA ( **Supplementary File 1**)  Gene set library for GSEA  Click here for additional data file
Genes (8): IGBP1, ZNF275, FBXL16, TAF9B, EIF4A2, PTGIS, MAP2K5, UBC

Column: DataSheet_1.xlsx-Supplementary_file_1-Unnamed_797
Caption: R-packages limma (28) and clusterProfiler (29) respectively. The gene set libraries for GSEA ( **Supplementary File 1**)  Gene set library for GSEA  Click here for additional data file
Genes (8): TCF7L2, ELANE, EIF4A1, ESRRA, OXSR1, ZNF274, UBB, FBXL14

Column: DataSheet_1.xlsx-Supplementary_file_1-Unnamed_798
Caption: R-packages limma (28) and clusterProfiler (29) respectively. The gene set libraries for GSEA ( **Supplementary File 1**)  Gene set library for GSEA  Click here for additional data file
Genes (8): MAP2K2, LIN9, MTOR, HDAC4, SPEN, PLAUR, POU2F1, NFE2

Column: DataSheet_1.xlsx-Supplementary_file_1-Unnamed_799
Caption: R-packages limma (28) and clusterProfiler (29) respectively. The gene set libraries for GSEA ( **Supplementary File 1**)  Gene set library for GSEA  Click here for additional data file
Genes (8): KDM2B, HDAC1, FBXL15, PSMD9, POU2F3, BATF2, MAP2K3, TIAM1

Column: DataSheet_1.xlsx-Supplementary_file_1-Unnamed_800
Caption: R-packages limma (28) and clusterProfiler (29) respectively. The gene set libraries for GSEA ( **Supplementary File 1**)  Gene set library for GSEA  Click here for additional data file
Genes (8): UTF1, FBXL12, TP53INP2, TIAM2, ST18, RNF14, F2R, MACROH2A1

Column: DataSheet_1.xlsx-Supplementary_file_1-Unnamed_801
Caption: R-packages limma (28) and clusterProfiler (29) respectively. The gene set libraries for GSEA ( **Supplementary File 1**)  Gene set library for GSEA  Click here for additional data file
Genes (8): MAP2K1, SENP1, STAT6, CRX, BATF3, LTBR, KCTD1, FBXL13

Column: DataSheet_1.xlsx-Supplementary_file_1-Unnamed_802
Caption: R-packages limma (28) and clusterProfiler (29) respectively. The gene set libraries for GSEA ( **Supplementary File 1**)  Gene set library for GSEA  Click here for additional data file
Genes (8): LCK, RPS6KB1, GLMP, NFKBIA, TULP3, DDIT3, HES1, JUND

Column: DataSheet_1.xlsx-Supplementary_file_1-Unnamed_803
Caption: R-packages limma (28) and clusterProfiler (29) respectively. The gene set libraries for GSEA ( **Supplementary File 1**)  Gene set library for GSEA  Click here for additional data file
Genes (8): MEIS2, TTN, PPARGC1A, SPRY2, CTDSP1, ZNF143, DYRK1B, PFDN5

Column: DataSheet_1.xlsx-Supplementary_file_1-Unnamed_804
Caption: R-packages limma (28) and clusterProfiler (29) respectively. The gene set libraries for GSEA ( **Supplementary File 1**)  Gene set library for GSEA  Click here for additional data file
Genes (7): SART3, LTF, ESRRG, CLOCK, MGAT4A, RBL1, PPARGC1B

Column: DataSheet_1.xlsx-Supplementary_file_1-Unnamed_805
Caption: R-packages limma (28) and clusterProfiler (29) respectively. The gene set libraries for GSEA ( **Supplementary File 1**)  Gene set library for GSEA  Click here for additional data file
Genes (8): HES6, ZNF177, RAX2, LPIN1, POLR2A, ITGB3BP, PLK1, CTDSP2

Column: DataSheet_1.xlsx-Supplementary_file_1-Unnamed_806
Caption: R-packages limma (28) and clusterProfiler (29) respectively. The gene set libraries for GSEA ( **Supplementary File 1**)  Gene set library for GSEA  Click here for additional data file
Genes (8): LTK, ZNF728, ITGB1BP1, ZNF268, MAFF, FZD5, ZNF175, RAB13

Column: DataSheet_1.xlsx-Supplementary_file_1-Unnamed_807
Caption: R-packages limma (28) and clusterProfiler (29) respectively. The gene set libraries for GSEA ( **Supplementary File 1**)  Gene set library for GSEA  Click here for additional data file
Genes (8): ZNF382, METTL23, ZNF726, HES5, DAD1, THBS1, THRAP3, ZNF174

Column: DataSheet_1.xlsx-Supplementary_file_1-Unnamed_808
Caption: R-packages limma (28) and clusterProfiler (29) respectively. The gene set libraries for GSEA ( **Supplementary File 1**)  Gene set library for GSEA  Click here for additional data file
Genes (8): HSPD1, TFDP1, PAXBP1, ZNF140, ZNF267, ZNF738, THRA, UBTF

Column: DataSheet_1.xlsx-Supplementary_file_1-Unnamed_809
Caption: R-packages limma (28) and clusterProfiler (29) respectively. The gene set libraries for GSEA ( **Supplementary File 1**)  Gene set library for GSEA  Click here for additional data file
Genes (8): FLCN, PLK3, VPS35, LPIN2, ABCA2, EHMT1, TFDP2, UBA52

Column: DataSheet_1.xlsx-Supplementary_file_1-Unnamed_810
Caption: R-packages limma (28) and clusterProfiler (29) respectively. The gene set libraries for GSEA ( **Supplementary File 1**)  Gene set library for GSEA  Click here for additional data file
Genes (8): CSNK1G3, EHMT2, LPIN3, LHX4, INSL3, SERPINF2, RBM5, KLF11

Column: DataSheet_1.xlsx-Supplementary_file_1-Unnamed_811
Caption: R-packages limma (28) and clusterProfiler (29) respectively. The gene set libraries for GSEA ( **Supplementary File 1**)  Gene set library for GSEA  Click here for additional data file
Genes (8): CSNK1G2, SRRM4, KLF12, INO80, LHX3, BMPR1A, CIART, ARHGDIA

Column: DataSheet_1.xlsx-Supplementary_file_1-Unnamed_812
Caption: R-packages limma (28) and clusterProfiler (29) respectively. The gene set libraries for GSEA ( **Supplementary File 1**)  Gene set library for GSEA  Click here for additional data file
Genes (8): MAPK9, LHX2, KLF13, BMPR1B, RPS6KA5, WDR5, SP110, NR1D1

Column: DataSheet_1.xlsx-Supplementary_file_1-Unnamed_813
Caption: R-packages limma (28) and clusterProfiler (29) respectively. The gene set libraries for GSEA ( **Supplementary File 1**)  Gene set library for GSEA  Click here for additional data file
Genes (8): FLCN, PPP2R1A, TADA3, TULP4, MAPK8, ZBTB7A, NR2C2, PRKCB

Column: DataSheet_1.xlsx-Supplementary_file_1-Unnamed_814
Caption: R-packages limma (28) and clusterProfiler (29) respectively. The gene set libraries for GSEA ( **Supplementary File 1**)  Gene set library for GSEA  Click here for additional data file
Genes (8): TRAF6, NR1D2, DCAF16, MOSPD1, RPS6KA1, CHCHD3, ZNF264, RUNX3
